Paper: PMC12749808
Source: Rummagene, which extracts columns of genes from supplementary tables. Genes are given as human symbols even where the study used another organism, and not in the table's order.

Column: 41467_2025_67689_MOESM1_ESM.pdf-12-CD24
Genes (14): CR2, CD27, TNFRSF17, CD83, CD70, ID3, MZB1, GPR183, TNFRSF13B, TUBB1, SDC1, JCHAIN, CD38, CCL5

Column: 41467_2025_67689_MOESM1_ESM.pdf-20-PTPRC
Genes (14): CD79A, MZB1, NCAM1, CD163, PLVAP, MS4A1, CD8B, CD19, MKI67, CD4, CD3D, CD68, XBP1, ACTA2

Column: 41467_2025_67689_MOESM1_ESM.pdf-20-PTPRC_1
Genes (11): MZB1, CD3D, NCAM1, MKI67, CD19, FN1, CD68, CEACAM8, CD79A, MS4A1, EPCAM

Column: 41467_2025_67689_MOESM1_ESM.pdf-22-PTPRC
Genes (13): NCAM1, PLVAP, MKI67, CD4, CD8B, CD3D, CD163, ACTA2, MS4A1, CD19, CD68, CD79A, FCGR3A

Column: 41467_2025_67689_MOESM1_ESM.pdf-22-PTPRC_1
Genes (10): MKI67, CD19, CD3D, CEACAM8, NCAM1, MS4A1, EPCAM, CD68, MZB1, FN1
